Gene lists read by software from the paper's tables and supplementary files (Rummagene). Names were converted to human gene symbols, whatever the organism studied; row order is not kept.

Genes (5): CASP3, CYP17A1, BCL2, BAX, CYP11A1
Column: animals-10-00074.nxml--Gene

Paper: PMC7023252
